Paper: PMC6693360 (part 1 of 2)
Gene lists read by software from the paper's tables and supplementary files (Rummagene). Names were converted to human gene symbols, whatever the organism studied; row order is not kept.

Column: Datasheet_1.xlsx-Human_Turquoise_gene_H1-Ensemble; Datasheet_1.xlsx-Human_Turquoise_gene_H1-Gene_Name
Caption: 2 . Genes assigned to each human or canine module are provided in the **Supplementary Sheets 1–11**  Click here for additional data file
Genes (361): SASH1 TUBB MYH11 TCF25 PLA1A RRM1 RPA3 BLCAP U2SURP NDC1 TEFM SRSF7 UCHL5 WARS2 NUSAP1 RAE1 HAUS6 FN1 ABCB7 TPRKB CDC23 MSH6 GTF2A2 ORC6 LAMB2 ARAP3 MTHFD1 CDCA8 UNC119 CAVIN1 RPP40 CHUK PPIE HGSNAT UBE2V2 DNAJB4 CDC6 NUP85 KIF15 NUDT15 EXO5 RANBP1 TEX10 PITPNA GTF2B CCDC59 ACTL6A NUP153 TSC22D3 PSMB7 STMN1 TARS1 NDUFA6 POLE3 RRM2 MGRN1 YARS1 SMC4 PNPLA2 KIF2A NUP155 KANK3 GINS3 PSMA3 ERI2 HMGB3 MCM7 LDAH ELP4 MTREX RMDN1 HDAC1 TBC1D31 CAPRIN1 MRPS7 SELP OXSM GLO1 DNTTIP2 COPS3 NAA15 HNRNPA2B1 SIRT3 CETN3 JPT1 USP33 VBP1 NDUFS1 BCAS2 TPI1 EDRF1 MCM10 ILF2 PRMT5 TSPYL2 CENPM ACADM MRPL46 PHF1 ENOPH1 VPS51 CKS2 CYB5R3 HERPUD1 GLMN CXXC1 AURKA HP ANAPC10 CKAP5 TOE1 SLC25A46 RAD21 CRIP2 TMEM97 CENPA KIF11 LSM3 BLM MIS18BP1 TYMS BARD1 FANCI WDCP FOXM1 RPF1 KIF2C NCAPG NXPH3 MRPL35 CCNB2 CHCHD3 MRPL15 ERH NVL PPWD1 MRPL22 MDH1 DDX1 ABR MSH2 POLR2F CCT3 MED17 PTTG1 CLPX SEMA3G CCT4 ECI2 ORC1 GAK PFN2 CIRBP CDC25A SLPI TMEM204 PRKDC TSN EMC1 JUP ATG2A TUT4 DUSP12 COPS2 RAD54L HSPA13 NUP205 MDC1 PSMD14 GNL2 DR1 SUV39H1 RFC5 RSL24D1 CEP76 BAG2 HMGN1 HCCS UPF3B SUPT16H RPAP3 BRIX1 PRIM2 MTERF3 RNF138 RRAS EIF3J MRPL39 TIMM8A RBBP8 NCAPH CKAP2 MTIF2 RFC3 PPP2R3C CCT2 BRCA1 TEX30 BUB1 TTF2 KDM1A TPX2 NAT10 EXOSC9 POLA2 A2M RFC2 ZDHHC13 LRPPRC SEMA3F TSC22D1 BUB3 PPP1R8 SLIRP EZH2 MRPS28 RGS16 TAF2 UBA3 GMNN APOD PSMD12 NUP37 CCT5 GEMIN2 PRMT3 DEPDC1 WEE1 RAD50 IER2 SNRPD3 CCDC51 UTP18 KCNMB1 RPE LSM6 ZBED8 SDHB ZWINT COIL SYNPO UNG ELOC TACC1 SULT1A1 PBXIP1 NEIL3 FKBP3 ZZZ3 NUP107 PCNA CDKN2C GEMIN6 MTX2 HS3ST2 SMNDC1 ELOVL5 H2AZ2 VRK1 SSH3 SHCBP1 SSB CTPS1 NSD2 CDKN3 MRPS30 CEP43 HNRNPR FBLN5 EIF2S1 POLA1 ZMYM1 COA1 DHX9 BIRC5 NCAPD2 NEK2 SYNE1 MPHOSPH9 MRTO4 ZNF688 CRY2 SPTAN1 TNS1 CTTN TOMM22 PTBP2 EZH1 TBC1D22A ETFA GPN3 SMC1A EXOSC8 ABCE1 HMGB2 SVIL WDR12 TMEM14B SNRNP40 DEK SNRPB ZNHIT3 WLS LIAS POLD3 TMPO NAA60 HMGCR CCT6A COPS5 AUNIP RIOK2 RPUSD2 ACKR1 PBK USP14 NOL11 KIF23 NASP RPA2 CSE1L C1D SRSF1 HPF1 SNRPD1 C11orf68 ORC4 AQP1 MALL INTS14 GGH EIF2B3 MRPS17 PRKD3 CSTF1 PAK1IP1 RABGGTB TOPBP1 STAT6 SRSF3 COL4A5 MRPL19 FEN1 MRPL58 CDC7 SMC6 PARP2 TIMP3 PTGIS PIGK LTBP2 SKA1 RAD51C NUP160 NOC3L RAD51 CPSF6 AURKB BRCA2 YTHDF2 TPPP3

Column: Datasheet_1.xlsx-Human_Blue_gene_H2-Ensemble
Caption: 2 . Genes assigned to each human or canine module are provided in the **Supplementary Sheets 1–11**  Click here for additional data file
Genes (296): BLVRA RTP4 LCK RESF1 RGS10 TLR7 ATG7 IL6R CD83 PECAM1 PTPRE SAMHD1 MSRB2 SLA STX6 APBB1IP DEPP1 CYBB ARL6IP5 IFNGR1 SNX10 EHD4 WBP1L PLXNC1 GIMAP4 CD86 MRPL3 FCGRT IL2RB HCLS1 ST6GAL1 TYROBP NR1H3 IL4R ADA2 SGPL1 MAX ENTPD1 CCL18 MAP3K1 RAB8B TM6SF1 THEMIS2 GPX1 FIG4 IQGAP2 F13A1 CD63 GSTO1 IL18 APLP2 TAP2 ASAH1 C1QA ATP6V0C RNASE1 CTSH VWF RGL1 MAP3K5 TFEC EPAS1 SKAP1 OAS1 FCGR2A CD69 LGALS3 IDH1 PTPN1 PTGER4 RAB31 APLNR TCN2 HK1 FOLR2 RFTN1 MVP GLUL TMT1A NCOA1 CD3D LYN ENG COL4A2 PRCP STXBP2 GATA3 STK26 ANXA11 GLRX MILR1 NCOA4 TFE3 MGAT1 FCGR2B ITGA5 PSMB9 ICAM1 RAB20 WARS1 BCL2L1 TNFRSF14 GABARAP ATP6V1B2 ITSN2 MBP MAP1LC3B SLC7A1 CSF3R C3 FMNL1 ITGB1 IL1RN JCHAIN BIN2 YWHAB UCP2 ATP6V0A1 LY86 NFKBIA IRF8 ETV5 SORL1 RASSF4 NLRP3 GLIPR1 CD163 MX1 PLA2G7 SELL CAP1 ST3GAL6 PTK2B DAZAP2 IFIH1 SLAMF7 AP1S2 AFTPH MRC1 CD74 ASNS FYB1 KMO LGALS9 AIF1 EVI2A IDO1 ITGB2 PLEK GSTK1 SCARB2 RAC2 ATP6AP2 IFNG NDST2 ALDH9A1 P2RY14 ATP6AP1 MGAT4A FBP1 LCP1 CSF1R GNPTAB CXCL10 CD48 CD37 PDCD2 MANBA ARHGAP17 PFKFB3 ANPEP DMXL2 PRKD2 ACP2 MX2 PTGS1 SMARCC1 UMPS DUSP6 CREM NRP1 SRGN FUCA1 B2M SQOR PLD3 PCDH12 TYRO3 IMPDH2 PARP12 FNBP1 ADCY7 CST3 MARCHF2 ACTR3 ST3GAL5 SELPLG XAF1 CLN3 LYZ NMI DRAM1 FAM216A POLR3B APOC1 FCER1G ACTB ALOX5 JADE2 IL10 GNAI2 TMEM140 IGFBP4 ADAM9 CMKLR1 ARHGDIB STAT5B TPCN1 CCL5 SNX6 PSAP PLXND1 FGR PTPRJ SGK1 CD8A RALB ARRB1 CCL2 BLVRB GPR137B PLEKHO2 TCIRG1 TXNIP MOB1A LAIR1 SAMSN1 VASH1 TIMP1 CREG1 IRF9 LGMN PSMB8 LAPTM5 CTSB ARPC1B OAS2 LAMP1 SPOCK2 ZCCHC2 GPX3 SLC6A6 CSF2RA FKBP15 MCL1 SEL1L3 TNFAIP2 CTSS TGM2 PICALM SIRPA NAGA VAMP8 SMPDL3A IGFBP7 CALCOCO2 STK10 JAK1 RHOG SIGLEC1 MMD CSF1 IRF1 CCL4 NPM3 ATP6V0E1 MITF GYPC CD38 EFHD2 TLR4 ACSL5 SIRPG DSE TMEM127 TFPI ADGRF5 FGL2 ATP6V0D1 SERPINA1 GALC HNMT DNASE1L3 TGFBR2 CLIC2 CD81

Column: Datasheet_1.xlsx-Human_Blue_gene_H2-Gene_Name
Caption: 2 . Genes assigned to each human or canine module are provided in the **Supplementary Sheets 1–11**  Click here for additional data file
Genes (295): CST3 ADA2 SIGLEC1 NFKBIA MITF OAS2 TM6SF1 IL18 CLN3 BIN2 CD37 ICAM1 CTSH NPM3 POLR3B GPX1 HK1 MRPL3 PSMB8 JCHAIN CTSS WARS1 CD81 TLR7 LCP1 SERPINA1 TMEM140 ASAH1 LY86 TXNIP FOLR2 PLD3 CSF3R PICALM PRKD2 PSMB9 STK10 STK26 LGALS9 PLEKHO2 PRCP LGMN C1QA P2RY14 MGAT1 ETV5 WBP1L ATP6V0E1 RAC2 ATG7 C3 TYRO3 SNX6 PFKFB3 ADAM9 SPOCK2 CALCOCO2 RALB PLXND1 IFNG EVI2A ACSL5 SKAP1 RTP4 CCL18 CD8A SGK1 IRF1 DUSP6 VAMP8 SGPL1 FCER1G PLXNC1 FYB1 RHOG AP1S2 SNX10 SCARB2 ATP6V0D1 LAPTM5 SORL1 CLIC2 OAS1 DSE IFNGR1 IL4R FIG4 F13A1 GSTK1 PTPRE SELPLG ANPEP IFIH1 TFPI MANBA GNPTAB FNBP1 ITSN2 NDST2 ADGRF5 CCL5 MCL1 SLC7A1 ARHGDIB TMEM127 ANXA11 MGAT4A RESF1 LCK JADE2 FMNL1 IL2RB AIF1 ATP6AP1 UMPS IRF8 CMKLR1 TCN2 SEL1L3 JAK1 RFTN1 MBP STXBP2 ADCY7 PTPN1 IGFBP7 IL6R RAB20 ATP6V1B2 IDO1 CD3D APLP2 NCOA1 LYN TAP2 ST3GAL5 EHD4 SLAMF7 PLA2G7 GSTO1 TNFRSF14 RAB31 TYROBP MX2 SAMSN1 GALC DAZAP2 ACP2 NAGA RAB8B DEPP1 RGS10 IMPDH2 ITGA5 CSF2RA ASNS RASSF4 PCDH12 APOC1 BLVRB ALDH9A1 TFEC GABARAP ARHGAP17 GYPC ENTPD1 GPR137B UCP2 PARP12 SRGN ARRB1 TCIRG1 SIRPA TFE3 CD48 CD74 CD69 EFHD2 FCGR2B TMT1A CD83 MOB1A LYZ SMPDL3A PTGS1 ACTR3 CSF1R SELL IDH1 RNASE1 NR1H3 FGL2 TLR4 DMXL2 PTGER4 CD63 IL10 ITGB2 LAIR1 ENG BLVRA DRAM1 CD163 SQOR GIMAP4 CD38 VWF SIRPG MAX ACTB PDCD2 CSF1 NLRP3 MMD ATP6AP2 TNFAIP2 FCGRT SLC6A6 MAP3K5 ATP6V0C GATA3 BCL2L1 ZCCHC2 TGFBR2 PTK2B CREG1 SMARCC1 KMO TPCN1 DNASE1L3 NCOA4 MILR1 MVP PLEK IGFBP4 CD86 CREM HCLS1 GLUL ARL6IP5 GPX3 FAM216A GLRX TGM2 IRF9 ST6GAL1 AFTPH FCGR2A GLIPR1 STAT5B CAP1 NMI CCL2 VASH1 CCL4 TIMP1 PTPRJ ARPC1B STX6 APLNR B2M ATP6V0A1 LAMP1 NRP1 ALOX5 FBP1 MX1 EPAS1 COL4A2 SLA CXCL10 XAF1 IL1RN HNMT LGALS3 MSRB2 IQGAP2 MRC1 SAMHD1 PSAP MAP1LC3B MAP3K1 ST3GAL6 FGR RGL1 CTSB FUCA1 PECAM1 YWHAB CYBB THEMIS2 GNAI2 FKBP15 ITGB1 APBB1IP

Column: Datasheet_1.xlsx-Human_Brown_gene_H3-Ensemble; Datasheet_1.xlsx-Human_Brown_gene_H3-Gene_Name
Caption: 2 . Genes assigned to each human or canine module are provided in the **Supplementary Sheets 1–11**  Click here for additional data file
Genes (36): MYBPC1 PRKCQ MB ACTN2 MYOZ2 TNNC1 MYOM1 TNNT1 RYR1 MYL11 CKM KLHL41 TMOD1 APOBEC2 MYL2 MYOZ1 SYNPO2L CACNA1S TNNC2 MYL3 ATP2A1 RYR3 RTN2 COX6A2 ANKRD1 ENO3 MYL1 MYBPC2 ARPP21 TNNT3 PYGM ANK1 ART3 LDB3 DUSP26 TCAP

Column: Datasheet_1.xlsx-CA_Turquoise_gene_CA1-Gene_Name
Caption: 2 . Genes assigned to each human or canine module are provided in the **Supplementary Sheets 1–11**  Click here for additional data file
Genes (968): HECTD4 PDHA1 AUP1 MRPS28 MCM10 ACTA2 TMOD1 EXOSC8 NBR1 HNRNPM CDKN1A SMC4 TPRKB EIF3H PTPN14 LRRC8B LMAN1 AASDHPPT RARA TGFBR2 CWF19L1 FDXR VPS13A ADAMTSL3 TGFBRAP1 NSD2 NDUFB4 PSMD2 SHCBP1 ARMCX2 PELP1 UPF3B SSBP2 CCT2 MAFF PTRH2 METTL3 MEGF6 NUP160 HNMT QPCTL SAP30BP TKFC SERINC1 ZNHIT3 DDR2 OSGEP ASPN CDKN3 BIRC5 SEC24B MBNL1 SARAF TRIP6 OSGIN2 EIF5A2 GPM6B FUS LAMB2 SLC25A13 TCTN1 ANP32A EZH2 BBLN BET1L NCAPD3 WDR12 MACROH2A2 NR3C1 APPL2 UBXN8 HIP1 COL5A2 MBOAT2 TM9SF2 TCEAL1 SSB RRM1 NIP7 EYA2 SDHB USP10 MCL1 AGBL2 TEFM RABEPK STRN3 DIAPH2 PUF60 SNX2 RFXANK SUV39H1 LMAN2 BLMH PSMB4 TNS1 HCCS IQGAP1 PAPOLA E2F2 ZWINT DAP3 BMP7 WDR74 NDRG1 AHCY RFC5 PRNP NOP10 CDC23 AIDA EEA1 CTH CAVIN3 YPEL5 LAMC1 DEPDC1 TPMT TRMT1 LBR RPUSD2 FBLN5 FTSJ3 CCDC28A NPM3 PDE6H AOPEP N4BP1 REEP4 CNOT9 ADRM1 FARP1 PAPSS2 NSFL1C CYB5R1 AAAS KATNA1 EIF2S1 FIP1L1 TMA16 CBX5 PSMB5 SIDT2 SLC35A5 SMPD1 FOXO1 RBM15 CHMP2A TBC1D22A MKKS LSM7 RPA3 CRLF3 AURKA MPHOSPH6 ASF1A RNF14 CTPS1 RERE BRIX1 KIF2C DNAJC17 MRPL18 PGM1 ZW10 PPM1G AKTIP ACTR3B IST1 NDC1 YIPF2 NASP RAB11B MITF MARK1 FN1 ADCY7 MIIP DLC1 KDM1A UFC1 QTRT2 RUSC2 FXYD1 CDC25A ACP6 BNIP1 FANCI SEPTIN10 JAK1 BAZ1A RAB2A PPP3CA TUBB COX7A2L PNO1 SH3BP4 S100A4 VPS13B MRPL44 NOC4L RRP9 PSMD8 BMS1 CYB5R3 COL6A1 CAD DRAM1 AUNIP HMGN1 ARL6IP5 GNG5 SNRPB2 MRPL35 SGMS1 JPT1 FAM89B COPS6 RAD1 GPATCH4 MBD1 MEF2D DPF1 TUFM CHST10 PTPN21 ZBED2 SVEP1 EXOSC1 RPF1 RNASEH1 POLE3 TIMM17A P3H2 TMX1 NAA35 RBM28 ENY2 PIGF HIRA ANP32E RNF121 ZBTB38 MED28 MSH6 MCM7 UXT ZNF395 PPRC1 ETFDH DCTN2 GID8 FBN1 ARB2A KITLG ADAMTS12 PDE1A ANGPTL2 SNRPD1 PHF20L1 APLP2 SNRPD2 PRRX1 EXT2 UTP3 UMPS NOP2 TIPRL AHSA1 NDUFAF7 ACTG2 GRWD1 MOCS3 TPM2 FER DDX27 FKBP4 STIP1 PSMD4 DENND2A SLC25A32 HCFC2 TENM3 POLA1 NT5C2 PCNA TMEM33 ARMCX3 RBP4 CYB561 YTHDF3 VANGL1 SUCLG1 FBXL5 NUP214 JCAD PRPSAP2 HPF1 GRPEL1 POLR2I NUP107 MRPS7 INTS12 SOCS5 MYBL2 TTI1 RBM10 MTUS1 PSMB7 MPDZ CKAP2 CKS2 DIS3 DCN ORC4 ECPAS CRYL1 ILF3 OGG1 PRKAG1 CDK16 NFATC2IP CBX7 TCTN2 RANBP1 LAMP1 CDC25B XPO7 TOP1 CDCA8 NPC1 HNRNPA2B1 YIPF1 FBL KLHL26 LPP PSMD7 FKBP15 TBC1D31 MYL12A THOC6 NUP37 STX5 PPID PTCD3 DPH2 MTHFD1 ELOVL2 PRKAG2 POLR2F SMARCA4 KIF23 FAM168A CACNA2D1 KLHL21 AKAP13 FUZ UNG ABHD11 HNRNPR POLR1C CTDP1 COMT SULF1 EMC1 POSTN ERH GPR19 DEK EMC6 MRPL19 HSP90AA1 TNPO1 RFX3 TYRO3 BRCA1 SSNA1 CDK5RAP1 FOXM1 RNLS ADD1 RHBDF1 CTNS INPPL1 ITPRID2 CASP2 NCAPD2 DERL1 BDH1 OPTN PGAP6 BUB3 VRK1 PTEN MFAP5 CAPN1 ATG101 LACTB2 WDR43 CCDC59 SH3BGRL WDR62 SRSF1 POP5 SYNE1 DMAC2 TOB1 MRPL46 ALAS1 FGF7 CTSB BRCA2 RNF2 SLC39A6 NUP88 RAD51C PGS1 TMEM100 PHB2 NMT1 ACTR5 KLF12 CTNNBL1 RFC2 WDCP UQCRFS1 TYMS FAM3C CLIP1 FBXL7 COMMD8 DOCK1 CCN2 UTP20 ANXA5 PSMC4 MNAT1 TPST1 MRPS30 EIF3F NSL1 RBM23 LRRC47 CCT6A POLR2C DHCR24 NOL10 CSE1L CLTCL1 ENTREP3 FLT3LG NGDN PPP2R3C CABYR REXO5 SIKE1 SF3B5 CEP43 WIPI1 SMG5 DOCK9 ORC1 AGA ADD3 PLS3 IGFBP7 AP1S2 UTP18 CCDC93 CCT5 RRM2 UQCC1 NIBAN1 CENPM EPO ALG12 UBA2 NUP43 PPP2CB GABPA A2M POLR1B APEX2 MRPL22 NUCB2 OXA1L GMNN LDAH SLC5A6 NUP50 MGAT1 NOP14 CA5B MTO1 DHX15 ARSA NRDC EDEM2 CDCA4 RBMS1 NDUFAF1 SCARB2 HIRIP3 NUP133 UTP6 HSPH1 RBL2 PDCD5 ZFHX3 PHKG2 TMEM40 KCNMB1 ANP32B TMEM230 MRPL2 TLN1 PSMD3 HINFP CSTF3 TGFBR3 FGL2 POLG2 MSH2 EXOC6B TOE1 NUP93 MMP2 SSRP1 SKI PSIP1 SNRNP40 TRAF3 CTCF TUBGCP4 RAB11FIP2 IQCB1 LARGE1 EFCAB11 SAMD4A MIS18BP1 PDLIM5 TAC1 ARMC9 MYL12B GLT8D1 MRPS27 DNAJA3 NDUFA10 GATA4 CCDC6 CPSF6 NR1H4 NEK2 MVP PRMT1 ACSL3 RPA2 LPAR1 JMJD6 CEP76 HMGA1 GABARAP IGFBP6 ATXN7 CD81 PSMD11 SCP2 NAP1L1 CSRP1 ECM2 NAA15 POLR3F RNF139 DFFB PHF21A ACOT7 UBA52 LDOC1 RFC3 CAPN2 RBM17 GABBR2 GHR SLBP NBEA SELENBP1 UBXN1 UBAP2L PRIM2 TFB1M HEATR3 POLH AURKB KLF6 MRPS12 NSD1 TRAK1 ZBED4 CKAP5 SRSF7 RANGAP1 PARP2 EIF2AK1 MYG1 NENF NUCLEOLIN PAK1IP1 COX10 RRP1B COL3A1 SMC1A DDIT4 RABAC1 TMPO RAD54L DHX9 ZFAND5 VAMP3 LGALS3 SLC25A5 CALHM2 SLC7A5 MLF2 POLA2 PRUNE2 CYCS MBTPS2 HMOX2 JUP NSUN3 ANXA11 SLC61A1 UBL3 FKBP2 TRIM28 FAT4 CSTF1 PPP3CC AKIRIN1 ELAC2 RNFT2 RNPS1 DUS1L VPS37C PSMD12 DDX46 LEP CLUH NDE1 BCAS3 DNAJB4 SLC41A3 INSIG2 HMGB3 ATP5MC1 URB2 TRIP10 FTSJ1 NCSTN KLHL12 GLB1L STK4 SNX3 RAB15 CIAPIN1 FAR2 SNX5 ATP2A2 CRY2 C1orf21 POLR3B PITRM1 RBPJ BCS1L ZNF507 RARRES2 COQ7 MPDU1 CMAS SMC6 TWSG1 MYO19 EIF2B3 FEN1 RSL1D1 FYCO1 ATP2B4 HNRNPD DDX39A PDGFC RAE1 HRH2 CTSF STMN1 CDKN2C DZIP1 NAT10 KIF15 ATP5F1B BTBD3 KIF11 CCT3 CCS RUSC1 LARP6 NXT2 DYNC2LI1 PFKFB3 ORC6 SS18 SLC16A2 MOCS2 NXPH3 SRSF6 ARL8B RFC1 ATOSB KPNB1 NCAPG WRAP73 BRAP EIF4A3 UGP2 BLM NDUFAF5 ALG3 TUBD1 DENND5A CD320 MYCBP2 KANK1 EMC8 ARHGEF7 RNF13 UBXN4 GCAT LSM12 SELPLG TMEM9B FOLR2 IPO4 POLD3 MYBBP1A TLE4 THG1L PDPN WBP11 GRINA PSMA3 NONO HERPUD1 CLIC4 RPS3 GADD45A ZNF688 RAB11A GNAI2 PMM2 ITGA5 AK2 RNF115 PPP1R3C USO1 IPPK SMAD9 ZFYVE21 SLC17A5 ARMCX1 RYR3 ILF2 TPX2 MCAT ZC3H14 MRPL58 PRMT5 ZMPSTE24 MFAP4 IL5 SSH3 TRAF3IP2 TSC22D1 MRPL24 NUDT18 GEMIN6 PSMC3IP TMEM47 HMGB2 AP2A2 PSMB2 SAXO6 RPL19 SEPTIN7 CDC6 LRPPRC FAM32A ASRGL1 RAB30 GNG12 TAGLN AKR1A1 PMPCA IFT27 NFE2L1 TXNL4A STN1 PNPLA2 CAVIN1 HSPB1 NKRF ILK COL15A1 ACTL6A DCAF13 DDX21 EXOSC4 TIMM8A IL13RA1 SIK3 RAD51 NOL11 PEX7 GABARAPL2 RANBP9 USP46 SPTBN1 DDC DSE SLC35F2 BCAS2 PRSS23 EDIL3 SYNCRIP ATP2B3 SRSF3 PID1 SPR GNL2 PDCD11 CCDC33 NUSAP1 THAP11 PUS7L U2AF2 GEMIN8 INTS1 NUDC COX5A DTWD1 SLC35B1 CHM ASAH1 MTX1 RUVBL2 PUM3 DHRS7 TRIT1 SERBP1 PRELP CCNB2 XRCC1 HOXB7 TACC1 NSF HBP1 DST PTPN9 IZUMO4 PHKB SLC30A9 HAPSTR1 FANCG MRPL20 ATG7 AIFM1 NAP1L4 MAPK1IP1L CIAO1 EIF3B ST7L RASA1 CEP85 NTAQ1 AATF BUB1 S100A6 LMO4 ARPC5L CALD1 TOPBP1 BTG3 EXOSC7 ARID5B SASH1 RIMS2 INCENP BZW2 DPT PGRMC1 METTL9 MAP3K12 DDX49 CAST FAM114A1 CALCOCO2 TFRC KXD1 RHEB APBB2 CYC1 DDX23 MXI1 VARS1 KLHL5 EPAS1 GYG1 IDH3A SAE1 CHMP1A NARS1 BYSL FBLN2 SPTAN1 DNAJC3 HEBP1 ZFP64 UBE2K ZEB1 TOMM34 PCM1 GLE1 CD63 ERI2 SOX12 NCAPH ZBED8 CCT8 AFF4 HMBS DDX1 SGCA CADPS2 SLC66A3 STARD7 TCF25 MAD2L1BP SCD5 CCDC90B LHFPL2 WWP1 PSMC1 PPP2R3A NUP85 LTBP2 CCSER2 NUP153 DCPH1 UGGT1 DYNLL1 LSM3 NDFIP1 AFAP1 COPS3 TACC2 IL6ST CENPA GTPBP4 RSU1 STUB1

Column: Datasheet_1.xlsx-CA_Green_gene_CA2-Gene_Name
Caption: 2 . Genes assigned to each human or canine module are provided in the **Supplementary Sheets 1–11**  Click here for additional data file
Genes (101): R3HDM2 BRF1 DDB1 RHCG ARHGAP35 ERLIN1 TESK2 ADCY1 SYN1 SYNPO SCNN1A SLC38A3 TNNT1 GP2 MAPK8IP2 TBX19 KMT2A UPK2 DMPK RBM4B MGRN1 DGAT1 TMEM184B UBE2Z DKKL1 SPTB SOX30 PAX5 SYNPO2L FOXI1 MBP SEZ6L2 TSPAN1 ATP8A1 AQP8 ITIH3 IL2RB LDB3 GAL KHDRBS1 ENTREP2 SPMAP2 SH3GL2 ACACB TNF CFAP46 APOD FKTN DENND4B SCN4A SEC31B ASIC1 HSD11B2 VIL1 ATG9A PIGR MAG INPP1 BFAR SNX13 NEDD9 MTUS2 RFX4 NTM EHF KHK AKAP11 DHRS11 ADRB3 CDH16 UBE2J1 BHMT2 DCTN5 LRP5 APOA2 GRTP1 ACTB TTLL5 MAP2K7 PON1 RHO CRHR2 CIITA PPP1R12B SACK1E KCNIP2 RGS6 CPA1 PLEKHG6 ANXA9 ZNF146 SCN3B PLA2G6 POMT2 HNRNPA0 REN RALGPS1 PRSS8 KIF17 SNAPC1 TRIM17

Column: Datasheet_1.xlsx-CA_Red_gene_CA3-Gene_Name
Caption: 2 . Genes assigned to each human or canine module are provided in the **Supplementary Sheets 1–11**  Click here for additional data file
Genes (66): GPM6A MYBPC2 TNNT3 TNNT2 NRBF2 TNNC2 PRKCQ DNAI1 ACTN2 COX6A2 DUSP26 PGAM2 GOT1 CACNA1S NRIP2 MYL11 ANKRD1 ART3 TCAP MYL2 ATP2A1 PROX1 MYOZ3 ENO3 CKM SFRP1 TUBA8 USP53 TM6SF1 MB CRYAB CLIP4 MYOZ1 PDLIM3 PYGM CILP RBFOX1 ADIPOQ POPDC3 RCAN2 RYR1 FAM13A TSPAN8 BAG3 DTNA APOBEC2 MYL3 MYOZ2 ZNF106 TNNC1 MYL1 TEX2 ARPP21 BLCAP MAP3K7CL USP13 SLC25A4 NRAP PKIA CAP2 MAP3K20 MYOC RTN2 MYBPC1 PLAAT1 KLHL41

Column: Datasheet_1.xlsx-CA_Pink_gene_CA4-Gene_Name
Caption: 2 . Genes assigned to each human or canine module are provided in the **Supplementary Sheets 1–11**  Click here for additional data file
Genes (33): CYP2E1 APOC3 ALB HRG ITIH2 LECT2 FETUB GC SERPINA4 CPB2 GPX3 CPS1 SERPINC1 CYP2B6 FGB AZGP1 HPN C8G RGN AGT F10 HAO2 AGMAT G6PC1 HAMP DEFB1 AFM ALDOB HPX HAO1 FGA SERPINA3 TTR

Column: Datasheet_1.xlsx-CA_Black_gene_CA5-Gene_Name
Caption: 2 . Genes assigned to each human or canine module are provided in the **Supplementary Sheets 1–11**  Click here for additional data file
Genes (41): CLCN7 MANBA ABCC5 OXR1 SMAP1 TYR CPPED1 PPM1H ITGAV CLN8 PTPRJ ABCB4 TCIRG1 ATP6V0E1 SLC4A2 NFATC1 ATP6V1D THEMIS2 ATP6V1F IFNG BABAM2 ATP6AP2 GLIPR1 SNX10 NAGA ARSB ATP6V0C MYO1D KIDINS220 DPP4 SLC39A8 GPR137B S100A2 FUCA1 SRC GNPTAB DGKI ATP6AP1 ATP6V1B2 WDR7 LAPTM5

Column: Datasheet_1.xlsx-CA_Yellow_gene_CA6-Gene_Name
Caption: 2 . Genes assigned to each human or canine module are provided in the **Supplementary Sheets 1–11**  Click here for additional data file
Genes (250): EPB41L3 MAP3K1 CTBP2 CUL4B SGCG PRPF3 PLA2G4A C21orf91 LIFR ADM COLEC12 IGF2R C14orf93 BLVRA BNC2 JARID2 NNT MYO10 PCNX1 RETSAT APOF PCSK7 EFHC2 UBE4B SLC1A2 PNP CYP26B1 SLC37A4 ZCCHC14 UNC5C PPP1R10 GOLGA7 SEMA5A ESF1 TPK1 MMP3 VASH1 FAM20B CLDN10 PSEN2 RAP2C FLVCR2 CHRDL1 TKT URB1 FADS3 POR DUOX1 MEIS2 KIF16B PCCB SUPT20H NEO1 PEX11B CHAD PFKP SNAP91 MTF2 REV1 MMP13 HOPX RPN1 ING3 LEF1 SART3 KALRN CCNL2 IL12A TMEM147 LANCL2 CRIP2 MRM2 MYH9 MAT2B ERGIC3 GFRA2 ICAM1 KIF5C ENPP2 PDE8B PHEX SLC50A1 PTPN13 PVR STARD13 NEBL LYSET RPS6KA2 YPEL1 TRAPPC11 RRAS2 GJB3 KIF13A CD44 NPY ZNF638 SERPINI1 UBA3 RARB SLC1A3 PDGFD LPCAT1 ME1 PARP1 DENND1A HOXA3 DPYSL3 SSR2 CABP5 CCN1 SEMA4D UBE2O HSPB6 PPL IL13RA2 LRP4 AR CRIM1 TP53I11 RCOR3 PPARA GEMIN2 EHHADH TRIM9 GPC4 MMP9 ACVR2A MACIR COA1 CARS1 MOB3B DDA1 BAZ2A DCAF7 CAV1 AKAP12 BCL9 FHL2 SRPK2 PRKAR2A NPTN PTPN11 MED12 SYT1 SLC9A2 FGF2 RIC8B SUCLG2 RAP1GDS1 MRC2 FLNC WDR5B USP12 EMP1 TMEM97 MET ALPL KCTD9 PTP4A2 AMOT GSTM3 LOXL2 FAM117A RAB11FIP5 STK26 MAP2K6 PTPN1 PTBP2 MAP1B PLXNA2 CHN2 MAP2 PLCG1 CARS2 EML4 STXBP2 EBAG9 ATP2B1 RAB3IL1 NDNF MTSS1 PDC THBS1 SERPINE1 ABCD2 SEMA3C TTLL7 TENT5A EPB41L4B EDN1 CRH ARID4A GTF2I CPE CDC34 PRKCZ CLCF1 CLDN11 QDPR RRAS YY1 GTF2B LPAR2 KIF1B LSM14B DPYS NCOA6 DUSP14 INTS15 ERP29 MADD PTHLH STK17A ADK DYNC1I1 CAV2 PPFIBP2 RAPGEF4 ABCA5 MEF2C CA2 CYFIP2 PLA2G5 ELMO2 GFPT2 FBXO38 BCL11A OSGEPL1 GPRC5C EVC PTPRD DKK3 OSBPL10 ATP1A1 ISOC1 TBL2 TMEM106C WIF1 PMP22 ARHGEF9 HS3ST2 KIAA0930 DAG1 PPME1 FIBP KAT8 EPHA3 MAP3K4 STX2 TENM4

Column: Datasheet_1.xlsx-CA_Blue_gene_CA7-Gene_Name
Caption: 2 . Genes assigned to each human or canine module are provided in the **Supplementary Sheets 1–11**  Click here for additional data file
Genes (542): TOP2B PHC1 BMP1 TMEM59 ABHD2 EHD3 POLR1E EPB41L2 CTSH PHACTR2 EXPH5 NF1 CXXC1 PODNL1 DRG1 ARHGEF6 G3BP2 SRRM2 EDC3 SERINC3 PBXIP1 TSLIG2 PSME4 CTSS CHUK VKORC1 RARRES1 SMARCA2 GDPD3 MAGEH1 BICC1 SCAF11 RPAP3 BZW1 TMEM38B SZRD1 AFTPH ANTXR1 SKIC2 NEK9 SCG5 KDELR3 CUTA CCDC86 VPS28 ADAMTSL4 SAP18 RHOBTB1 SLC25A38 MAEA TRAPPC13 COL11A2 MTMR10 SREK1 TUBB1 ARMC6 RNF6 EXOC5 FHIP2B NIPA2 METAP1 SRSF5 VPS26A RARS1 AARS1 PKNOX1 NIPBL DHX34 TRIM45 HTATSF1 PPIP5K2 ANKLE2 CRTAP TMEM132A CSPP1 OS9 OBI1 LUC7L3 WASF2 XRCC2 ZNF282 PSD3 EIF4ENIF1 PCNX4 MGA KMT5B TXNIP PCMTD2 ANPEP SEC23B TCN2 BRD1 ENTPD7 KAT6A HGD TCEA2 FCGRT ARHGAP17 ZNF135 HPS5 MLH1 PIK3C3 CEBPG EXOC7 SETD6 HNRNPH3 NFAT5 WDFY3 CBR4 MRPL39 ELP4 STK10 HMBOX1 ACSL5 FAN1 RALB SLC20A2 ZNF532 DOP1A CILK1 CELF1 TAB2 UEVLD P2RX4 CHMP7 TNFAIP2 CSNK2A2 TMEM165 UCHL5 HERC1 RHOT2 CITED1 PTPRB JAM3 MTRR XPO6 SESN1 CCT4 CHCHD3 HDAC6 EHMT1 RHOG RAB31 PNN SERPINF1 PRPF38B HMGXB4 METAP2 GUSB SINHCAF CPSF4 USP8 HSPA9 PSMD14 C2orf42 GIT2 SLC35A1 UCKL1 C1GALT1C1 HELZ GALNT1 RBM19 EZH1 TUT4 SACM1L DNM1 CHD2 PSMC2 IFFO1 ITM2C FCMR RBM39 ELOB CLN3 ADNP2 SH3BP5 CLOCK MDC1 SPIN1 NUP58 NXF1 MICU1 LRCH1 UBE2E1 MACF1 MVB12B TSC1 PHKA2 CARHSP1 VPS52 KDM2A UIMC1 ZHX3 ARHGEF2 DNAJC11 SPART TEX30 SVIL BBX BRD2 IL17RB CBLB MAGED1 TRAFD1 CSNK1D CXCL8 RDH11 ELOC C1D MSN ARCN1 GPER1 KDM5B MAP4K3 CPQ NEU3 NR2C2 MARF1 C6orf62 VPS39 SLC25A11 NDRG4 DDX17 IFT20 GTF3C4 EHMT2 ZC3H15 RIOK2 RASA3 ALDH9A1 LGALS8 COL1A1 SERPINB6 STAU1 GSTO1 PMM1 TMEM50A BTD VPS13D PRPF8 ACTR1A TMEM135 TCF4 WNT7A SRSF4 BSDC1 KDM3A RFX5 ERG DEPDC5 ABCD4 PTGER2 HGFAC MVD ZC4H2 KANSL1L PIK3R1 MSRA MAOA TDG RSF1 CTSK PCGF1 FAM193B USP34 SUPT16H HARS2 PRRC2C MAU2 IKZF4 ABHD4 TARS1 SUN1 LXN UBE2G2 ASXL1 FNBP1L KHDC4 CNOT6 SAR1B GFM1 PNISR NUP155 MYO1B CLCN3 BRD8 COX15 DMTF1 SH3GLB1 APOM OGA GABRA3 EDN2 GOLGA4 SHC1 IFRD1 ABCE1 PIKFYVE TIGAR WSB1 USP20 VDAC2 ETF1 RHBDL1 ATF7IP POLDIP3 CREBBP TPR SNCAIP NSD3 FBXO28 GNB3 DYNC1H1 ITSN2 ENOPH1 CCL16 TOMM20 RINT1 SPARC ARG1 TXNRD2 FGFR1 GLRX2 SP1 PEX1 PCGF3 SPTLC2 BPNT1 MAN2A2 MZF1 LGMN ELOVL6 EFHD2 UCP2 PCOLCE GNA12 TRIP11 STK38 EIF4G3 NOL7 MRPL11 EXOSC9 MTM1 TMEM248 GDF9 WEE1 OGT ENOX2 ZBTB40 COL2A1 GGCX DTX3 KAT6B FMO5 PIP4K2B ZNF318 GTF2H4 ANAPC10 RNF216 CHD4 CDC42BPA GOLIM4 GSPT1 PSAP PRPS2 FAXDC2 NDUFAF4 RGL2 TMEM260 WNK1 SPOP USP48 PJA2 FERMT2 NID1 USP7 SMOX ITGB5 NINL MYO9A HEATR6 AMFR MYOM1 NCOA2 HIKESHI SULT1A1 ANAPC13 PPA1 TMEM140 RXRA HSPA1L APP MCF2L COL1A2 ELP5 EPHX1 ARID1A IFT38 ELP3 NAA16 KIF5A ZDHHC13 PSME3 DYNC2I1 RGS12 PCBD1 EP400 VEZF1 KEAP1 BCL2L11 CUL9 RPP30 SFSWAP SEL1L MEGF8 EMSY HSPA4 RBM26 PPIC PRPF39 ELP1 SETX LRRC59 TNKS TSC2 DRG2 SIRT1 ADGRL1 NAA60 TFCP2 HDAC11 LAMC3 GABARAPL1 RIT1 EFCAB14 CCNG2 ENTPD5 TIMM10 NPR2 TBC1D17 FNBP1 LAMA4 HP1BP3 SUPT3H ACTR6 XPO4 ZBTB48 PDGFRL DPF2 EIF3M SCYL3 ZBTB11 MBTD1 RXRB PTPRM APOL5 HMGCR FDX1 IPO9 DLGAP4 MED13 RTN3 HACL2 FBXW7 ADAMTS6 UBR2 DDAH2 SULT2B1 STAT5B ORC2 TMEM127 ITPKB OAS2 SLC38A1 MAT2A UQCRC1 MTR EFEMP2 CCNT2 RBFOX2 SLC1A1 BMP2 AAR2 DEGS1 RBM5 LDLRAP1 NOP16 HERC2 CHD9 AP4E1 RAB7A GAA NHP2 HECA PPP2R1B PARD3 WDR48 ACTN1 TIA1 MTCH1 DESI1 SZT2 CTC1 MTX2 CMTM6 CHRNA5 PAFAH2 TSC22D3 LPIN2 FLOT1 GLT8D2 G6PD PICALM SETDB1 MLXIP USP11 PLEKHA1 BGN AUTS2 ZNF205 SLC25A46 PRPS1 MED13L NRG1 PLEKHG3 TIMP1 RMND5A CDC42EP4 RPS6KC1 EP300 PHF1 IKZF2 UBR4 AKAP8 ACIN1 KANSL2 ITGA9 ARG2 SPRY4 CASK GNA13 ELMO1

Column: Datasheet_1.xlsx-CA_Brown_gene_CA8-Gene_Name
Caption: 2 . Genes assigned to each human or canine module are provided in the **Supplementary Sheets 1–11**  Click here for additional data file
Genes (426): SHMT2 ASB9 MRC1 ACVRL1 SELE PTGER4 ZNF423 KLHL24 LMO7 SLC22A3 IL18BP TAL1 TSPAN9 PHACTR1 ARAP3 MCAM MT2A CLIC2 YARS1 SF3B1 ATAD2B MPZ PTPRU OAZ3 CRYM MAN1A1 SLAMF7 LYN PPT1 PLPP3 NFKBIA NR4A2 STAT3 MRTFB TCAF1 EIF2S2 TLR4 CCL5 STARD8 SCRG1 ENPP3 SLC7A2 NHERF2 SMC5 CD163 CHD7 SLC39A14 MAOB PCSK5 INSR SERINC5 OAZ2 TSKU BMP2K SLC2A3 TXNRD1 CD37 CDO1 PLCL1 ALOX5 CREG1 HTR7 PRPH2 RAI14 PON3 CCDC106 NRP1 IGFBP4 NLRP3 AQP1 MAP3K9 ZNF248 MUS81 PIK3R4 RGS16 ERBB2 TCIM FYB1 TYROBP POLRMT ACOX1 ARID4B C7 HCLS1 C4BPB PLXNC1 MECOM MALL KCNK5 GJA5 MAP3K3 CSK RPS6KA5 MYH11 CRISPLD2 CDC123 CLK4 LGALS9 INPP5F HSD11B1 LY86 DDX3X CREM FGF13 PPP3CB PSAT1 SELP PPP6R1 MILR1 ASAP2 ZNF32 LRRC49 ADGRL2 C1S TEK APLNR MSMO1 IL6R TRPS1 ARHGEF15 FGL1 RIPOR2 GRK3 SNTB1 MAPT PDE10A AIF1 DUSP6 ELOVL4 IRF8 CTLA4 CD80 STAG1 F13A1 ASNS MAPK14 ARNT2 CYRIA FBP1 ITGB2 ADPRH SLC2A9 DNASE1L3 IL6 FGG IL4R ACKR1 GOLGA5 UNC93B1 C1QA ADGRE1 JAG1 ITGA7 MX2 CD48 OSER1 SKAP1 TRAK2 SLC2A1 RELN IPO13 SFRP4 CPSF7 GLRX PI3 ELL NNMT ETS2 XAF1 KLF11 ADRA1A PARP16 CASKIN2 CD3D PECAM1 DUSP2 IGF1 ETS1 COL5A3 ARRB1 RGS10 SEMA3G EPHB1 ADAMTS1 SGK1 HDHD5 SAMHD1 SIGLEC1 TMEM204 TIE1 CD5L CD38 IKBKB FURIN PDK4 COPS7A ANO3 IL15 RANBP17 NOS2 ALPK1 ARHGDIB PHIP PCDH12 DTX2 EPB41 IL33 NOS3 SCG3 IFT81 ARFGAP2 SRGN IRF1 TBC1D8 EXTL3 TESPA1 PLXND1 KIF3B FBLN1 MRPL52 IL1RN C1orf174 ELF2 CSF3R IFNGR1 PLEK ENG CCL3 SERPINA1 MARCO SORBS2 P2RY14 FGR IL1A SLC15A1 EFNB1 RESF1 C1R RET IKZF3 GGA2 LYST ZDHHC3 GLUL CD86 MAP1LC3C RAB20 JAM2 TNFRSF14 HIGD1B BTG1 ABLIM3 TNP1 ALDH1A3 KIF5B ASCC2 NTRK3 CCL4 LCK PLAC8 UBAC1 PAFAH1B3 NR1H3 SEMA3F S1PR1 MATN2 MTCL1 CP RFTN1 RAC2 GAB1 ASB6 TFPI IFIH1 CAT PTPRE GGH PRND CD1E PLCB4 GIMAP4 GIPC1 KDR ABCC9 MGAT4A ITGB1 CYP46A1 IFIT2 KMO HOMER1 NQO1 PRCP GUCY1B1 ATG2A SLC11A1 TIAL1 FRY SHISAL1 ABHD6 CASP4 NCOA1 FOS PSMB9 PRR5L AK5 TARBP1 KANK3 IRF9 ADCY3 PPARG CD36 DEPP1 KCNJ8 ADA2 TPPP3 IDO1 IL16 TRAPPC2L IL18 PIN1 PTK2 LDLR SMPDL3A PTPRG SPON1 RNF146 DNASE1L1 RGS2 C3 MRPS31 PDE4D CHPT1 CORO2A PEMT APOC1 CSF1R CCNH ACAN PCDH1 ACVR1B NIPSNAP1 MAN1C1 ZBTB14 FBXO3 CEMIP2 SULT4A1 TMOD3 SCUBE3 ZBED5 ADGRF5 IL10 ITPKC BAALC CD47 KIT GGA3 MFSD6 CMKLR1 PHF10 CSF2RA MYCT1 LCP1 MX1 EIPR1 FBXO9 ABCC3 CDA AGPAT3 LRRC17 GATM EDNRB CAMK1 SEMA3D MXD1 MMUT B2M TAP2 XDH FDFT1 FMNL1 MYRIP LAMC2 OAS1 LYZ SELL SAMSN1 CHST1 SYNE2 MTERF3 NPDC1 PSMB8 CD83 FABP7 CXCL10 MS4A2 EXT1 FBXO4 EGLN3 CYP27B1 ISYNA1 SLA PPM1A TRIB1 LSM6 RAPGEF2 MED14 NXPE3 CH25H CBY1 IGF2BP2 PLXDC2 CD74 TLR7 FCER1G BAZ2B VWF CGGBP1 SPP1 PRKD2 PIP5K1B BIN2 TGFB2 SYBU TFEC LPL GUCY1A2
